Gene lists read by software from the paper's tables and supplementary files (Rummagene). Names were converted to human gene symbols, whatever the organism studied; row order is not kept.

Genes (41): MED25 CROT SQLE TSPOAP1 CAV1 SULT2A1 MED26 PIAS4 PON1 MTMR9 GLA DECR1 PLEKHA8 PLD3 SMPD3 PCYT1B GDPD3 UBE2I MLYCD NDUFAB1 PLA2G4C ABCB4 PON2 PLIN3 PIK3CG PON3 ABCC1 PIK3R2 MTMR7 ASAH1 CREBBP PLEKHA4 PRKD2 CDIPT LHB ACSM3 ACSBG1 FA2H VAC14 PLA2G15 CYP51A1
Column: 41420_2024_1944_MOESM1_ESM.pdf-11-NFYA

Genes (41): ORMDL1 HACL1 HSD17B3 PLA2G5 NR1H4 ARSD OSBPL2 SUMF2 OSBPL5 PNPLA7 HSD17B7 AGK STARD3 NR1H2 PLD2 RAN INPP5K SRD5A3 GPCPD1 MED1 ACSBG2 SIN3B SLC44A2 MED24 HELZ2 SGPP1 ABHD5 MED18 PPARG CYP2E1 SLC27A1 PLAAT1 PRKAB2 ECHS1 PPT1 ACLY NR1D1 PIK3C2A INSIG2 ALDH3B1 PNPLA4
Column: 41420_2024_1944_MOESM1_ESM.pdf-11-GDE1

Genes (40): PLA2G2D ACADM CCNC ALAS1 FAM120B CERT1 ACOT13 SCAP GPD2 POMC PIKFYVE ARSB ELOVL5 SCP2 AGPS STARD3NL DPEP1 SEC24A ALOX5 MED23 FIG4 CYP24A1 PPARD NEU2 HAO2 PRKD3 PLEKHA3 NR1H3 PCCB DHCR24 PLA2G4A EHHADH ACADL PECR BCHE HMGCR GNPAT MECR FHL2 HMGCS1
Column: 41420_2024_1944_MOESM1_ESM.pdf-11-MBTPS2

Genes (40): PNPLA6 SLC44A5 GPAT3 NCOR1 CYP11A1 PIK3CB GLTP PTGR2 CERS5 CYP2C9 PI4K2B INPP4A MBTPS1 FDX1 CYP2C8 SELENOI HEXB HADH FITM1 SLC27A2 CYP1B1 MTMR6 PLEKHA5 CYP1A2 CYP19A1 MED17 CYP1A1 MSMO1 TGS1 DPEP3 CH25H CYP46A1 ETNK1 MED9 PIK3C2G SEC24B NCOA2 ESYT1 HADHB GLIPR1
Column: 41420_2024_1944_MOESM1_ESM.pdf-11-AGPAT4

Genes (41): ARSF GGPS1 TBXAS1 CERS3 MTMR1 CDK19 PPARGC1B LPCAT1 DBI THRSP ANKRD1 PI4K2A AGPAT5 GALC DGAT2 ACOXL OLAH ACSL1 MED7 CYP17A1 TM7SF2 MMAA ACAA1 HSD17B12 GPD1L PIP4K2A SAR1B SEC24D PLA2R1 MED29 GDPD1 MTMR12 SPHK2 CYP2U1 MED19 AKR1C2 INPP5E AHRR MED21 PTDSS1 FADS1
Column: 41420_2024_1944_MOESM1_ESM.pdf-11-THRAP3

Genes (41): FAR2 CYP2C19 FAAH2 MID1IP1 ETNPPL NFYC PLPP1 PEX11A PIP4P1 PLA2G10 INPPL1 FABP5 ELOVL1 ACSL6 MOGAT2 STARD4 MTMR10 PLIN1 ACSL4 SGPL1 LIPH SPTSSA HPGD BDH2 ARSK MED30 PIP4K2C HACD1 RORA SGMS2 ABCA1 PLB1 ME1 PLD4 SMPD1 ENPP6 PRKACG FABP7 ELOVL7 IDI1 MTMR14
Column: 41420_2024_1944_MOESM1_ESM.pdf-11-CTSA

Genes (41): ACADVL ACSM6 TBL1XR1 PCCA PLAAT3 CYP11B2 SEC24C ACBD7 CYP7B1 GPX2 CHD9 CPNE7 RUFY1 PRKACA CIDEA ALDH3A2 PNPLA2 CHAT ACOT4 OSBPL3 PPP1CA LPCAT4 SPHK1 GBA2 ESRRA SLC25A20 CSNK2A2 MED16 PTDSS2 PHOSPHO1 LCLAT1 STARD6 ACER2 HSD11B2 ABCB11 SREBF1 ACSF3 DHCR7 ARV1 GBA1 UGT8
Column: 41420_2024_1944_MOESM1_ESM.pdf-11-SLC44A1

Genes (41): HSD17B8 INPP5F PLPP6 SGMS1 HSD17B11 CSNK2B AGPAT1 HACD2 NEU1 HACD3 TXNRD1 SLC44A4 PPP1CB OXCT2 ELOVL2 NCOA6 GK CPT1B AKR1C4 SYNJ2 ACOT6 ACER3 FABP9 MGLL ARSH SREBF2 HSD3B2 ACAT1 OSBPL6 PLD1 ACACB NEU4 HSD3B1 ECI2 HEXA SACM1L RXRB LTC4S PIK3C3 AWAT1 TECRL
Column: 41420_2024_1944_MOESM1_ESM.pdf-11-PTGS2

Genes (42): MED31 CPT1A AHR ALOX12 PTPMT1 PTGR1 MVK OXCT1 ACBD5 AGMO KPNB1 PRKAG2 ABCC3 AACS PLEKHA1 INPP4B FDFT1 LIPE MED13 LRP2 NRF1 PTGES3 CHKA OSBP PTGDS PPARGC1A SMARCD3 PIP5K1B HSD17B1 CYP27B1 PITPNM1 DHRS7B CUBN APOA5 SLCO1A2 NCOA1 MTMR4 PHYH SC5D ACSS3 SLC27A5 STARD7
Column: 41420_2024_1944_MOESM1_ESM.pdf-12-MOGAT3

Genes (42): AKR1B1 PGS1 BMAL1 FADS2 CLOCK MED6 SMPD4 LPIN1 HMGCS2 GRHL1 MED10 PLAAT4 PNPLA8 HILPDA PLAAT2 ALOX5AP ACHE CDK8 CPNE3 BAAT HADHA CGA LPIN3 ALDH3B2 ARF3 TPTE2 CDS2 CYP2J2 MORC2 ACOX3 HSD17B4 CSNK1G2 SLCO1B1 HSD17B2 SBF2 CD36 PIK3C2B PEMT DDHD2 MTMR2 CRAT CEPT1
Column: 41420_2024_1944_MOESM1_ESM.pdf-12-GPS2

Genes (41): ACOT9 MOGAT1 EPHX2 G0S2 CRLS1 PITPNM2 MED13L ORMDL2 OCRL HSD17B14 MED28 ACSL3 GPAM NFYB RAB14 MTMR8 PTGS1 ACOT2 FAAH PIK3R3 PLA2G12A ELOVL3 B4GALNT1 ELOVL4 CERS4 ESYT2 AKR1D1 APOA1 OSBPL9 PLBD1 PIK3CA LPGAT1 PITPNM3 FABP3 ACADS OSBPL8 KDSR SPTLC1 ACAT2 LPCAT2 HSD11B1
Column: 41420_2024_1944_MOESM1_ESM.pdf-12-HMGCL

Genes (42): SLC44A3 CARM1 FITM2 PIK3R5 AKR1C3 PRKACB NCOR2 PIK3R1 LBR RAB5A ACAD10 ARF1 GC GM2A SPTSSB PIP5K1A PI4KB SUMF1 OSBPL10 PLA1A SRD5A1 THEM5 SCD5 SLC27A3 ACSL5 GK2 RGL1 ETNK2 LIPI PLEKHA6 ARSG PLPP2 CERS2 ARNT PIK3R4 SLC22A5 MBOAT2 CBR4 FABP2 DEGS1 OSBPL1A CYP4B1
Column: 41420_2024_1944_MOESM1_ESM.pdf-12-PCTP

Genes (42): MED27 GDPD5 MED15 GGT1 CSNK2A1 ALOX15 PRXL2B PCYT1A GPAT4 NEU3 CYP4A22 CYP3A4 ACOT11 SCD SLC25A1 PLPP3 LSS THEM4 HSD3B7 APOA2 CBR1 CPT2 ACOX1 CPNE6 FDPS FDXR TECR SYNJ1 TRIB3 ARSL ESYT3 AGPAT3 CYP11B1 BDH1 LTA4H MED8 PLA2G4D MED11 ABHD3 PLA2G2F GGT5 SEC23A
Column: 41420_2024_1944_MOESM1_ESM.pdf-12-SAMD8

Genes (42): ACOX2 DPEP2 FASN GPD1 ALB CYP7A1 PMVK PLAAT5 PTPN13 IDI2 CDS1 HSD17B13 GLB1 MTM1 AGPAT2 ECI1 INPP5D PLA2G1B FABP4 ELOVL6 GPX4 FABP1 DEGS2 NPAS2 ACER1 GLB1L ANGPTL4 ACAA2 PLEKHA2 ALPI PLA2G4F ACOT12 B3GALNT1 PPM1L SIN3A RAB4A FABP6 CHPT1 ARNT2 MVD GSTM4 MFSD2A
Column: 41420_2024_1944_MOESM1_ESM.pdf-12-ACSF2

Genes (42): SGPP2 ALOX12B ACBD4 EP300 PRKD1 PNPLA5 PIP5K1C PLA2G6 VDR PITPNB DGAT2L6 PCYT2 TIPE1 ARSJ ARSI MIGA1 TIPE3 TIPE2 DGAT1 MED12 INPP5J CYP8B1 CYP4F2 RXRA ENPP7 MTMR3 HPGDS MED14 ALOX15B SP1 ACP6 PRKAA2 TMEM86B PLD6 MAPKAPK2 GPAT2 INSIG1 PPP1CC CYP2R1 ACOT1 SLC25A17 PNPLA3
Column: 41420_2024_1944_MOESM1_ESM.pdf-12-ALOXE3

Genes (42): AWAT2 PIP4K2B PTEN CIDEC UGT1A9 CYP4F11 MBOAT7 HDAC3 PISD AKR1B15 CPNE1 PPT2 CYP4A11 LPCAT3 SLCO1B3 STARD10 AMACR CYP21A2 FDX2 CYP4F22 ACBD6 PLA2G4B NSDHL PIK3CD PIK3R6 SRD5A2 ACACA CPTP ORMDL3 DECR2 ACAD11 CYP4F3 GPX1 TPTE PI4KA PPARA EBP CERS1 AKR1C1 STAR GK3 HTD2
Column: 41420_2024_1944_MOESM1_ESM.pdf-12-NUDT19

Genes (7): HACD4 PLA2G2E MED4 SUMO2 ASAH2 MTF1 PLA2G2A
Column: 41420_2024_1944_MOESM1_ESM.pdf-13-PLA2G4E

Genes (7): ABCD1 TBL1X BMX VAPA AGT STS LPIN2
Column: 41420_2024_1944_MOESM1_ESM.pdf-13-ACOT8

Genes (6): ABHD4 SLC10A1 LGMN CERK DDHD1 SPTLC2
Column: 41420_2024_1944_MOESM1_ESM.pdf-13-ACOT7

Genes (6): CERS6 FAR1 STARD5 MBOAT1 PSAP SPTLC3
Column: 41420_2024_1944_MOESM1_ESM.pdf-13-FABP12

Genes (6): CHKB CYP2D6 SBF1 MCAT TSPO ARSA
Column: 41420_2024_1944_MOESM1_ESM.pdf-13-PLA2G3

Genes (6): MED22 PTGES CYP4F8 UGCG PTGES2 MIGA2
Column: 41420_2024_1944_MOESM1_ESM.pdf-13-PLIN2

Genes (6): CYP27A1 SLC10A2 VAPB MED20 PTGIS MCEE
Column: 41420_2024_1944_MOESM1_ESM.pdf-13-NCOA3

Genes (6): SMPD2 TIAM2 HMGCLL1 CYP39A1 MMUT TNFRSF21
Column: 41420_2024_1944_MOESM1_ESM.pdf-13-TNFAIP8

Paper: PMC11035615
